Paper: PMC3671679
Source: Rummagene, which extracts columns of genes from supplementary tables. Genes are given as human symbols even where the study used another organism, and not in the table's order.

Column: MI2013-864319.nxml--Gene
Caption: for pain treatment are cytochromes P450 (P450), UDP-glucuronyltransferases (UGTs), and sulfotransferases (SULTs) [59, 147]. **Table 4**  The principal polymorphic DMEs involved in the metabolism of drugs used for chronic painCYP2D6CYP2C9CYP2C19CYP2C8CYP3A4UGT1A6UGT2B7UGT1A1SULT1A1
Genes (8): CHRM3 COMT CREB1 DRD4 HTR2C HTR3B KCNJ6 OPRM1

Column: MI2013-864319.nxml--Enzymes
Genes (9): CYP2C19 CYP2C8 CYP2C9 CYP2D6 CYP3A4 SULT1A1 UGT1A1 UGT1A6 UGT2B7
